Paper: PMC6851190
Source: Rummagene, which extracts columns of genes from supplementary tables. Genes are given as human symbols even where the study used another organism, and not in the table's order.

Column: 41420_2019_224_MOESM9_ESM.xlsx-Sheet2-Loss_of_function_LoF
Caption: The relative frequencies of LoF mutations in ZnT1-10 (Fig. 1a, Table **S2**)  Table S2: Number of conspicuous LoF mutations and missense mutations in ZnT1-ZnT10 in COSMIC and gnomAD, their odds ratio, and p-values. Asterisks indicate statistically significant increase in LoF or predicted deleterious missense mutations in tumor specimens, compared to healthy controls(t test with FDR, α=0.05)
Genes (9): SLC30A3, SLC30A1, SLC30A7, SLC30A5, SLC30A10, SLC30A4, SLC30A2, SLC30A6, SLC30A9
